Source: Rummagene, which extracts columns of genes from supplementary tables. Genes are given as human symbols even where the study used another organism, and not in the table's order.

Genes (20): PRKAA2, SLC11A2, PTGS2, WIPI2, SLC1A5, SLC2A8, TF, ATG3, TNFAIP3, VEGFA, ATG5, ISCU, JDP2, MDM2, IDH2, TFRC, CXCL2, TNF, EGLN1, JUN
Column: 3997562.f1.docx-0-Name
Caption: Supplementary Figure 1: network shows protein-protein interactions (PPI) among model genes, calculated by DEGREE algorithm. Correlation between genes is represented by straight line, the cycle color represents DEGREE score level, yellow to red from low to high, see Supplementary Table 1 for details of PPI result. In Supplementary Figure 2: seeing from Kaplan-Meier survival analysis between groups with different PTGS2 expression level, divided on the median of PTGS2 expression amounts, low-PTGS2 population enjoy better survivals than high-PTGS2 ones with p value =0.032, and samples were collected from GSE44001  Click here for additional data file

Paper: PMC9012634
